Paper: PMC9746689
Gene lists read by software from the paper's tables and supplementary files (Rummagene). Names were converted to human gene symbols, whatever the organism studied; row order is not kept.

Column: fcac305.nxml--Protein_symbol
Caption: report 12 novel proteins, whose involvement in Huntington’s disease has not been previously reported (**Table 4**)  Proteins differentially expressed in the hippocampus of Huntington’s disease compared with WT mice under standard housing conditionsWFS1RASGRP1RIN1ITPKAPSDRGS14PRKCACRACDLCPNE7(Copine-5 yes: mRNA yes, ↓)WIPF3NPTXRPRKCBDGKZSYT7PEX5LHPCAMLF2SHISA6GRIA1ACTR3BPCSK1NH1-0
Genes (22): H1-0 CPNE7 RGS14 ITPKA ACTR3B DGKZ HPCA PRKCB SHISA6 NPTXR WIPF3 SYT7 RASGRP1 MLF2 RIN1 GRIA1 PSD WFS1 PEX5L CRACDL PCSK1N PRKCA
